Paper: PMC3684054
Source: Rummagene, which extracts columns of genes from supplementary tables. Genes are given as human symbols even where the study used another organism, and not in the table's order.

Column: v1.xml-Table_2-Fibroblast_growth_factor_FgF
Genes (18): FGF18, FGF19, FGF8, FGF21, FGF7, FGF1, FGF23, FGF9, FGF3, FGF10, FGF22, FGF16, FGF4, FGF17, FGF2, FGF5, FGF6, FGF20

Column: v1.xml-Table_3-Ligand_or_receptor
Genes (14): FGF20, FGF1, FGFR2, FGF21, FGFR1, FGFR4, FGF19, FGF4, FGFR3, FGF23, FGF2, FGF5, FGF18, FGF7
